Paper: PMC3650730
Gene lists read by software from the paper's tables and supplementary files (Rummagene). Names were converted to human gene symbols, whatever the organism studied; row order is not kept.

Column: v1.xml-Table_1-Gene
Genes (9): CYP3A4 DRD2 ACE TPH2 ABCB1 NAT1 OPRM1 VKORC1 CHRNA5
